Paper: PMC7947881
Source: Rummagene, which extracts columns of genes from supplementary tables. Genes are given as human symbols even where the study used another organism, and not in the table's order.

Column: Table_1.XLSX-1_2283_identified_proteins-Gene_names; Table_1.XLSX-6_90_of_the_top_100_exocarta-Unnamed_3
Caption: frequently identified exosomal proteins, as defined by the ExoCarta database (Keerthikumar et al., 2016; **Supplementary Table 1**)  Proteomics data. Proteomics identification of all proteins present in aEVs and fEVs (n = 3 each). Proteins identified in both (1) aEVs and fEVS (2283 proteins), proteins that were identified only in aEVs (2) or fEVs (3), proteins that were overrepresented in aEVs (4), or in fEVs (5), comparison of the top100 Exocarta (6) proteins identified in fEVs and aEVs  Click here for additional data file
Genes (2197): RAB4A, HNRNPH3, RSL1D1, DPM3, GOLGA7, PSMD14, VPS4A, LOXL3, PNN, SLC5A3, G3BP2, GRHPR, SMARCA1, HSP90AA1, HNRNPM, RPS18, JUP, ERP44, CROCC, MYO9B, ERO1A, TMBIM1, STOM, ALDH7A1, IGFBP5, CPOX, SUMF2, UGGT2, CBS, DCN, YIF1A, PSMD12, STX2, SLC16A1, SCP2, ENG, VAPA, H4C1, MRTO4, ADPGK, ILK, LAMA5, DHX29, APPL1, ESYT2, PALM, HEXB, CUL2, TPM4, TNS1, RNPS1, SLC12A2, PGLS, THBS2, CPXM2, BNIP3, DAG1, CMPK1, SREK1, C1R, FLOT1, SLC39A14, NUMB, CHID1, GOT1, APEH, COPS7A, ATP13A3, RPS24, CEMIP, AHSA1, RECK, H3-7, FYCO1, YWHAQ, ATP5F1C, RNF13, COL18A1, RPS11, CSDE1, HERC4, LRRC8A, SLC12A4, RPL21, DPP7, CKAP5, NUP214, CFL1, CLTC, DDX54, FAT1, TRIM28, JAK1, WNT5A, TPP1, NDFIP1, PRDX2, ABI1, PCMT1, HYCC1, RHEB, GMPS, COL6A3, YWHAB, GDF5, CIRBP, RAP2B, NT5E, RAB27B, MXRA5, SF3A2, NEMF, U2AF2, GCN1, IPO7, FAP, COL15A1, NAPG, PSMB2, SNX27, CAPG, PPIB, PIP5K1C, GYPC, DIABLO, LDLR, RPS3, MINPP1, NPR3, SAP18, LAPTM4A, PSMA1, HADHA, OSBP, TES, PRMT5, BRK1, HSPG2, ALDH9A1, MYO18A, CLUH, MATR3, EIF3J, AP3D1, RPS3A, MYO1C, H1-3, ZDHHC20, WDR18, PPP1CB, ARPC3, LMAN1, TRA2A, VAPB, RPL34, EIF2B2, PLD3, STAT3, GALNT1, CPNE1, ITGA11, CRIM1, UFM1, ROBO1, TM9SF3, COTL1, CDC42BPA, GNAI3, VPS51, PRKCA, SRSF4, DOCK7, RABGEF1, DDX17, EXOC8, HNRNPUL1, HINT1, EEF2, RPL36, FNBP1, TRIM56, ATXN10, WBP2, TTC9C, CORO1B, THRAP3, PITPNB, RACK1, EML4, ANGPTL2, F2R, CEMIP2, INPP5A, TAX1BP3, MYH10, TRO, S100A10, TCOF1, DKC1, SLC1A5, PTPN23, PSMB4, PXK, SH3GLB1, CPNE8, CAPN2, COMMD1, STK24, PXDN, ATP6V1G1, UBE3C, RAB12, DNAAF5, DES, EHBP1, CALR, HMOX1, GOT2, MPZL1, TGM2, SRSF10, ESYT1, POP1, PSAT1, EFNB2, MYLK, MAPK3, IPO9, RAB5C, RANBP9, ABCF2, PTK7, RELA, VASN, DIP2A, SDC2, GMFB, ANKRD13A, SUCLG1, ANXA7, RPL38, TXNDC5, EHD2, GSTO1, ARFIP1, DLG1, FKBP4, COPS4, PSPC1, PPP2R2A, ITGB5, NNMT, PLEKHO2, GSTM3, SNRPD3, SEMA3C, TUBB, BASP1, PSMD11, RPL11, RPL6, ARHGDIA, CSK, GNS, ABR, PEBP1, ENO2, RBM3, TGFB1, CTSD, EXOC7, RRAS, EDIL3, PPP1CA, VIM, BAG5, TNS2, SEC22B, PELO, ITM2B, EIF3D, TMEM106B, USP8, AP1S1, MPST, SYNCRIP, MYG1, PCBP1, EML3, HSPA2, MTHFD1, TRAPPC8, MAT2A, PGD, MON2, IFI16, MAT2B, RPL35A, FUBP1, AAK1, SRSF11, UTRN, SH3PXD2B, DBI, NCBP1, SF3B1, RPS7, FDXR, SLC2A1, EPS15, WDR44, MOGS, RAB2A, TSR1, ARPC2, CPZ, FTH1, CTSB, VPS16, TCIRG1, UBR4, CTNND1, THBS3, CYP20A1, STMN1, SEC31A, RARS1, OGA, ACAN, NSFL1C, PML, ASS1, CBFB, ITGB3, MDH1, LRP1, SEPTIN8, TUBB6, BAX, HBS1L, CRYZ, FAH, RSU1, FAM120A, CCDC22, USP5, GAK, DNAJC3, THOC6, RPS5, MAP1A, ABCE1, SRP14, DUT, TSN, MRC2, COASY, FAM114A1, GNAI1, PSMD6, TPT1, MAMDC2, FBN1, STAM, IGF2BP1, SERPINE1, ETFA, NUDT21, FSCN1, FBN2, FNDC3A, ANXA1, MAN1B1, SRSF9, FSTL1, SESTD1, PLTP, FAM3C, PDLIM2, ATP5F1B, TRIOBP, SERPINF1, DOCK5, CCDC50, TBC1D10A, CD276, FAM171A1, PSMD1, EDF1, BST1, RPL27, YES1, EPHA2, CCDC80, APOL2, TGFBR2, EFR3A, SLC17A5, ATP6V1D, CNOT1, AP1M1, SLC7A1, CNP, SMC3, ACTR1B, SULF2, ATP1B3, SGCE, LLGL1, SBF1, HMGA1, IGFBP7, UFL1, VAMP7, ATG5, MAN2A1, EEA1, NSF, RAP2C, LRPAP1, OGT, EIF6, COMT, PPFIA1, SEC24C, MARCKS, GBA1, CORO1C, CHMP2B, BMPR1A, CCT4, TBCA, PLOD3, PRPF31, ITCH, RAD23B, GLB1, VCAN, LAMTOR1, TFG, EIF3A, BPNT1, LMBRD1, CCDC47, CC2D1B, LDHA, OTUB1, SF3A3, PFKP, NIBAN1, EIF4A1, HSPB1, MYOF, TMEM165, FARP1, DHX36, EFNB1, RPL10A, GOLGA3, ACTN1, EIF3L, PDCD6, ANXA11, ACO1, DEK, SYNE1, ISLR, PARP1, EIF3F, ATP1A1, PRDX1, PCNA, EPS8, CRIP2, BNIP3L, MESD, CPD, LGALS3, CAPZA1, CBR3, CCDC93, DNAJB2, DHRS7B, VPS13C, GNB2, LDHB, CCNY, RPL27A, TGFBR1, SNTB2, RAB4B, GPC6, PBDC1, CES1, NRP1, DRG2, FKBP9, AGO1, ACTR2, ATP2C1, CD46, NID1, TAOK1, SPATS2L, CD2AP, COL8A1, RBMX, KPNB1, EPS8L2, BMS1, LAMP1, PVR, VKORC1, PLPBP, SKIC2, YTHDF2, LSM2, IFI35, CUL4A, PPIL3, MGRN1, GNA11, FAU, FLNC, RRBP1, ERC1, GTPBP4, TUBGCP3, TMED10, NUDC, GIT1, CLDND1, PCK2, PYGL, HSPD1, ITGA3, MTA2, CD55, KRAS, CAB39, IGSF8, BBS9, LRPPRC, CKB, MTPN, DNAJC13, ARHGEF1, SEMA3A, PRAF2, CAMK2D, SDHA, PES1, IGFBP2, RPL7, SMURF2, TM9SF4, PIP4K2C, PSMB3, ADAMTS2, SCRN1, UBE2Z, EFEMP2, UBE2L3, TLN1, VPS4B, EGFR, STT3A, ACLY, WDR26, SERINC1, PTPRK, EHD3, TUBGCP2, AP3B1, PTPN12, HACL2, NANS, RPL12, LRSAM1, LAMTOR2, RPS9, CLIP1, S100A13, LSM5, VPS26A, FAT4, KHSRP, SMS, GMPPB, RTN3, BGN, MYO1B, HNRNPH2, PRCP, HSD17B4, FARSB, PDXK, S100A6, ZW10, ERP29, NHP2, CLPX, DDX42, EIF4B, TNPO1, FBLN2, PTPN11, CD63, CPSF1, BLVRA, CBR1, RAB8A, BIN1, FASN, H1-0, HPRT1, RPS15, AGRN, GUK1, KTN1, U2AF1, RPSA, RPL13, G3BP1, ACOT9, TARS1, BZW1, SNX12, BAG3, PHPT1, NACA, SRSF1, MYDGF, HECTD3, TGOLN2, CARM1, VDAC3, TALDO1, VBP1, STX8, ACOT7, SDC4, APOC3, SSR4, DDX23, SNRPD2, GOLGA5, ARHGAP10, SDCBP, PFN1, SURF4, LRRC57, MSN, BLMH, EIF2AK2, WASHC4, ADD3, HSPH1, DLST, PIP4K2A, RPS16, RTCB, DNAJB11, SRP68, HNRNPA2B1, DDX47, MAP1B, GLOD4, ZMPSTE24, EPHB4, SOD2, EXOC4, CAPZA2, PARVA, PFDN1, ACACA, PTPRG, GET3, RFTN1, NOP58, PRDX6, TOLLIP, LRRC47, FCGRT, RAB9A, EFEMP1, HADHB, BPGM, CTPS1, PUM3, CCT8, PTGR1, RPL4, TOM1, H1-10, CAP2, MYADM, MBNL1, ADAMTSL1, DOCK1, ENDOD1, GYS1, SMC4, ARHGAP1, FKBP2, ALDH3A2, VCP, MFGE8, COPS3, VPS35, TPR, ITGA4, CIAO2B, CDC37, XRN2, TAX1BP1, BCAT1, RPL29, RPL36AL, ACAA1, MAPK14, CNN1, STX10, MAP1S, ILF3, PDCD6IP, PFKL, DNAJB4, SDSL, BMPR2, CMBL, SSBP1, MACROH2A1, SCYL1, PSMD3, ARL8A, ACKR3, AARS1, SLC12A6, SPARC, HNRNPR, ABCF1, SGSH, CLTA, SLC39A10, RPA1, LONP1, DIP2C, RPLP1, CUL5, SERBP1, ANKFY1, SGTA, IFNGR1, DPYSL2, GOLM1, VPS37C, PTK2, NBEAL1, RPS15A, PRKRA, ALCAM, HK2, NUCB1, SERPINB6, YWHAG, COPS5, ADAM9, LEMD2, RPS27, KIF2A, TIMP2, PTBP1, PDLIM5, ASAH1, TRPV2, TRAPPC5, AGTRAP, FBLN1, EIF4A3, EXOC6B, KIF3B, CYFIP1, KIF1C, USP15, TOR1B, TRAPPC3, USO1, PAICS, HNRNPU, PPIA, TUBA4A, GFUS, VASP, VPS37A, DDX24, PTMS, OSGEP, PSMD2, GPNMB, GGT5, EIF4E, RPLP2, UACA, DGKA, ANGPTL4, EWSR1, HSD17B12, RNH1, LGALS8, NAP1L4, TEX10, CSE1L, OSBPL8, GNPNAT1, RAB8B, RPL5, SPTAN1, ABCA1, CDC42BPB, ADAM17, RASA3, DSG2, SEC23IP, MELTF, TM9SF2, MACROH2A2, PSME3, GANAB, TOR1AIP2, RANBP2, H1-5, GPX8, PRPF19, COG5, TUBB8, CHP1, EIF3H, CYP1B1, PGAM1, NFKB1, TPD52L2, PGRMC2, PSMB6, AP2M1, SEC16A, BROX, ARPC5L, PFDN2, MAP4K4, DCTN4, PACSIN2, PPP1R12A, APPL2, EXOC1, PCBP2, PARP4, BRCC3, CYBRD1, CAD, PAK2, USP9X, PLIN3, IPO5, AK4, SPRYD7, GDF6, TKT, CCT7, SRSF6, CDK5RAP3, MAPK1, MED17, RDX, YBX1, HUWE1, SPCS2, KRT18, COL1A1, DTYMK, ROCK1, CD99, NPEPL1, SLC3A2, PALLD, TSG101, APMAP, ADSS2, BAG2, STX4, TUFM, SFXN1, PGRMC1, ARRDC1, COL3A1, NAMPT, NEDD4L, HSPE1, MAP2K1, SPTBN1, NEK9, TRIP10, LOX, DSP, BLVRB, RDH14, CTNNA1, GALNS, ACO2, UEVLD, XPOT, DCTN2, GNA14, SRP54, ADIRF, AKAP12, APLP2, CAND1, VCAM1, IDH2, EMD, ACADVL, YTHDC1, RCN2, HDGF, STIM1, RAB13, AIDA, GTPBP1, BCAS2, ABCC1, ECE1, RPL19, EIF4G1, GABARAPL2, ADD1, ANP32B, COPE, NDUFS1, PPP5C, TRIM32, KIRREL1, RAB21, XPNPEP1, PTX3, PBXIP1, IMMT, SLC27A1, ERLIN2, ITGA5, NUP155, ATG3, TNFRSF12A, DERA, ADSL, ZZEF1, P2RX4, FH, PEPD, LAMP2, ATP6V0D1, EIF2B5, EPB41L3, EMC2, MYL6, ANPEP, RABEP2, LSS, RBM25, COL1A2, SLC39A6, YWHAH, PRDX3, CHMP6, RRP12, GAR1, TBCB, DNAJA1, BAIAP2, PURB, TTLL12, ATXN2L, ATP8B2, UBE2M, CLCN7, CDH13, IGFBP3, DARS1, KIF5B, FBXL18, PTGFRN, PLEC, ADAR, SULF1, FKBP15, OPLAH, OLA1, SLIT2, CC2D1A, KPNA4, EXOC5, PTPRS, TSPAN14, VPS33B, HSP90B1, FRYL, DCD, BMP1, EIF2B4, OPTN, PTGIS, SCAMP2, HSPA4, CNN2, KLC4, COPZ1, NQO1, NOP10, NID2, LGALS3BP, HTRA1, AP1G1, UBAP2L, YARS1, P4HA1, RAB22A, SH3BGRL3, PKN2, ARHGEF10, ECH1, RO60, FOCAD, ELAVL1, SEC61G, NUP93, CDC42, KIF3A, ACTN4, HSPB6, RPS8, CDC50A, NEK7, NF2, ZPR1, MEGF6, SEMA3D, GOLIM4, SCAMP3, DDX21, SYNE3, NEXN, EIF2S1, STAT6, COPB1, AGO2, AP3M1, ATP6V1C1, UCHL3, SOD1, NAGK, LDLRAP1, TSPAN9, CDH11, ABI3BP, CHORDC1, PCDHGC3, TMEM43, EMILIN1, MCTS1, SLC35F6, SNX33, CAPN1, RAB6A, PC, PODN, EEF1G, RPL14, DDOST, LIN7C, RIC8A, RABGAP1, ACTR3, PLAU, AP3S1, SEPTIN7, WNK1, PTGES, VPS11, GPC1, SNAPIN, PLXNB1, PPID, MFAP4, NES, MMS19, SEC61B, MRAS, FYN, SRP72, MIF, RPS19, C1orf50, P4HA2, RAD50, ANXA3, RALB, PSAP, CSPG4, GOLGA2, STING1, KYAT3, PDIA3, CCN1, IGFBP4, B2M, FLII, DIP2B, PEX11B, ZDHHC5, RAB3GAP2, WDFY1, SFXN3, M6PR, ANO10, ARF6, HEBP2, CSTB, IDH3A, ANO6, AHNAK2, SNTB1, ATP2B1, SERPINH1, GRB2, YBX3, HSPA13, AP1B1, HDLBP, BCAP31, PSMD9, NPLOC4, MYO6, SSC5D, NOTCH3, DSTN, ANXA4, PSMG1, SSRP1, GPHN, DDX19A, DNAJC8, VARS1, ISG15, PTPN1, PDLIM1, ITPA, ERLIN1, OCIAD1, PABPC1, TOP1, ITGB1, MTOR, PRG4, SFPQ, PFKM, EIF2S2, ATP6V1H, RAB31, RAN, PTTG1IP, MITD1, MVP, PSMD7, PPL, PIK3R4, BANF1, SNX8, UBTD1, ABCA3, SLC30A7, HNRNPDL, PSMB7, NEGR1, AK1, ASNS, MRGPRF, ATP9A, TRMT112, PDCD5, RPS27L, GLG1, DNM1L, ERH, TMEM119, FLT1, PRPSAP1, ERBIN, CNOT9, PDIA4, ANXA6, SERINC3, PDIA6, COMMD9, MYH11, PRPSAP2, DDAH2, AIFM1, ICAM1, RPF2, RAI14, LIMA1, ABRAXAS2, FLNB, SRRT, CCN2, DOCK10, SCUBE3, SNX17, ARVCF, RPS4X, LAMA2, ATXN2, MDH2, GART, CYB5R3, EIF4G2, MTMR6, SLC12A9, CTNNB1, XPO1, PI4K2A, THBS1, FBL, HNRNPL, RPS13, GNL1, VWA5A, COLEC12, QSOX1, CCDC6, FN3KRP, SEPTIN5, UXS1, S100A9, VTA1, VDAC1, PDCD10, TMEM200A, SLC44A1, RPS28, PA2G4, ATP1B1, SRPRB, TIPRL, TNFRSF10B, FKBP3, GPI, NOTCH2, EIF3G, PHGDH, PLS3, FNDC1, ISOC1, MAP2K2, SLC38A2, PKN1, ARMCX3, STXBP5, PDE1C, TIMM44, SLC1A4, MOV10, DYNC1I2, MVB12A, BPNT2, RRS1, CHMP1A, ARL3, MINK1, PSMD4, ATP5PO, SRSF7, TTYH3, RAP1GDS1, WASHC5, RAP1B, CD81, NAA50, SSH2, RALA, NUCLEOLIN, RPS6, GLT8D1, TXN, RCC2, WASF2, APOE, CANX, RPL15, CNDP2, DDR2, TMED9, LRRC32, PAPSS1, ITGA6, FXR1, MYO1D, LUC7L3, TPM1, PLBD2, RPS17, PSMD5, SMARCC2, RAB5B, PRPF8, SLC29A1, EPHB2, RPL30, SUPT16H, PRELP, ROCK2, EFTUD2, PPT1, COPB2, RCN3, EHD1, MPI, FUBP3, TAF15, RBM14, API5, CSRP2, LRRC17, ATP2B4, RNF213, PREP, SRM, PSMC2, EEF1B2, EZR, TAB1, RGS19, TMED1, GMDS, NEDD4, HNRNPA0, PRSS12, HRAS, SEPTIN9, DRG1, RPL23A, RPL3, PMM2, FAF2, RAB7A, MME, DAD1, TJP1, PRKAR1A, TMOD3, NF1, SUSD2, ERLEC1, ALYREF, STXBP1, SMOC1, HEG1, FHL2, PPP1R9B, AIMP1, HECTD1, RUFY1, DIPK2A, TNFRSF10D, PCOLCE, CKAP4, EIF2A, GLO1, VPS36, MGAT2, IARS1, GSTK1, S100A11, AMPD2, RDH11, EIF5B, BOLA2, CCAR2, ZNF326, RUVBL1, LAMC1, TBK1, OPA1, EPG5, TMEM109, RPS14, EVA1B, TBC1D10B, RNPEP, HYOU1, NSDHL, RUVBL2, RAC1, USP14, RAB35, SUB1, HARS1, P4HB, POR, FNDC3B, GREM1, SRSF3, SCAMP4, EIF3E, CTTN, DDAH1, EXOC3, SCRIB, CDH6, RPL24, NOC3L, OSMR, EDC4, EEF1D, TXLNA, COPG1, SLIT3, SPAG9, XRCC6, C1S, STUB1, ADAM10, CPSF6, CDCP1, JAG1, SNX6, HNRNPA3, CDH2, CPT1A, NECTIN2, S100A4, RPL18A, MRE11, SRSF2, EIF3M, HSPA6, AEBP1, PSMC5, IDH1, AKR7A2, ALDH16A1, PLCG1, EIF2B3, TUBB3, PFDN5, SEC13, SEC62, CLTB, GLUL, HEATR1, TPBG, EIF4A2, DPP3, SCPEP1, CUX1, RHOA, C11orf98, UBA1, VPS25, HNRNPF, GSR, ITGAV, RANBP1, HNRNPAB, IGF2BP3, MVB12B, CCT6A, PI4KA, COPS8, HGS, DDX46, AGL, VAT1, LMOD1, PPP1R21, ELP3, ATP5F1A, CD151, NUDT5, EPS15L1, HMGA2, PGK1, PTPRA, RPL35, RALY, HMCN1, MANF, UPF1, TBCEL, LMCD1, EIF5, ITIH5, BUB3, CAPNS1, RTN4, DNAJA2, GSS, ARHGEF2, STAM2, KARS1, MEAK7, JAM3, LSM1, KCTD12, RCN1, SACM1L, SETD7, FLOT2, CHMP4B, PIP4K2B, SNAP29, LAMB1, CCT2, CLIC1, PRDX5, TSLIG3A, STAT1, PSMB5, PRKAR2A, TP53I11, SYNJ2, SCCPDH, AXL, HAPLN1, VPS26C, TTC7B, NTN4, POSTN, LPAR1, RPL8, TUBA1C, PMVK, SHMT2, RANGAP1, RBM39, NIBAN2, IL6ST, GALNT2, ENPP1, OLFML2A, PPA1, SPR, NOP56, RAB18, NONO, TMEM87A, SYNPO2, MICAL1, STIP1, RASA1, ATP6V0A1, FMNL3, FGF2, SRPRA, LNPEP, WDR11, MYH14, SMC1A, PDLIM4, CAPRIN1, SLC7A5, VPS37B, ACSL3, GOLT1B, SBDS, NAPA, LASP1, PRKAA1, PIGS, DYNC1H1, RPL23, LTBP1, TSPAN10, TMPO, PDLIM7, LGALS1, FMNL2, LANCL1, NCKAP1, DNAJC10, PACS1, TLN2, ABCB6, S100A16, RPL31, STAU1, PSMA2, SNF8, PRNP, TSPAN6, REEP5, GNAQ, ETF1, DHRS7, OLFML3, PSMD13, SKP1, WARS1, PSMA6, ATP6V1B2, EMILIN2, PLXNB2, STOML2, PPIL1, PLXNA1, HK1, AHNAK, HMOX2, SND1, ENO1, TBCD, IPO4, STX6, ATRN, PSMA5, GAA, COL4A2, LAMTOR5, KLC1, ABCA8, GDI2, TTLL5, HNRNPD, GOLM2, SNX1, DOCK11, PSMA4, HAPLN3, DCBLD2, POLR1C, RPN1, PAFAH1B2, MYH9, NHERF2, PPP3CA, CALCOCO2, PPP1R7, DCHS1, ARSB, PDCD4, SEMA3B, H1-2, ATP6V1A, RNMT, DLGAP4, QKI, STXBP3, LTA4H, COPS2, UGP2, TUBB2B, PABPC4, LMNB1, RAB1A, VPS29, OXSR1, ITGA2, FLRT2, GJA1, NT5C2, SFRP1, AP2B1, TINAGL1, LOXL1, GLIPR2, SF3B2, FHL1, CST3, TFRC, CAVIN3, STX12, SNRNP200, HSD17B10, RPL18, PRDX4, ASPN, PSMC1, PELP1, MYCBP2, PRKCSH, CD47, COL5A2, TSLIG3B, TRIM3, DYNLL1, SNX2, COL6A2, AGPS, RP2, DLAT, PAPSS2, CRTAP, CD59, PRPF40A, VPS45, ITPR3, CLU, GSN, RPL9, PPP3R1, COL16A1, LARS1, TCP1, EIF3B, COPA, CD109, RAB24, ITGA7, IGF2BP2, DYNC1LI2, MMP14, ARHGAP17, MGST1, GNAI2, ANTXR2, CALU, ZYX, BDH2, LANCL2, LRP10, EIF4H, TRIO, LAP3, RRM1, FTL, POLR2A, PRPF3, TAOK3, HNRNPH1, NPC2, SH3KBP1, CRYAB, ENTPD1, TIMP1, VTI1B, CCT3, PLOD1, RHOG, PLAC9, APOB, PRSS35, SLC44A2, SKIC3, TPI1, CACYBP, TEP1, ZC3HAV1, ELOC, EPHX1, IKBIP, MYO1E, RAB23, OSTF1, PANK4, CHMP2A, FN1, PSD3, ACP1, IMPDH2, NUMBL, CTSZ, DUSP3, P3H1, STAT2, GPRC5A, ACSS2, LUM, DHX15, GNAS, MYL9, AP1S2, KIDINS220, CYRIB, FKBP10, ELOB, CAT, PSEN1, GMPPA, DPYSL3, SLC16A7, CUL3, ARHGEF7, RPS2, GDI1, MXRA7, SNRNP70, PFN2, TWF1, APRT, ADAMTS1, ECHS1, PPP1CC, RAB3GAP1, PLAA, PLAT, VPS28, PEA15, TBC1D15, CHMP5, DBN1, TNS3, VPS26B, SNX18, CTHRC1, ILF2, TSPAN4, GBE1, ADA, SGCD, CLDN11, SHC1, CYB5A, NTN1, RPL37A, HCFC1, DCUN1D3, AHCY, ARIH1, GYG1, THY1, GBF1, MGP, MYO5A, SKIC8, UCHL1, VAC14, PDGFRB, CHCHD3, UBXN6, GNA13, YWHAE, ATG7, TAGLN, WDR1, HM13, SHOC2, NOP2, NRP2, CAVIN1, ASPH, EHD4, SNX5, SUGT1, DNPEP, SRPX, VCL, SLFN5, GFPT1, FERMT2, CHI3L1, PPP2R1A, PSMC4, COL6A1, SLC4A7, CASK, PSMA3, PCYOX1, PSMD8, CPNE3, GOSR2, ARCN1, RAB34, SCFD1, PACSIN3, ALDH1L2, SNRPE, UBA6, NUMA1, SUN2, ANXA5, PFAS, STX7, EIF3I, CD82, COL11A1, BSG, PGM3, XRCC5, FMO3, IAH1, RPS25, AIMP2, TMEM192, CYB5R1, CAV1, SCAMP1, STK10, TMEM59, TOP2B, CPNE2, SLC25A3, PLPP3, ARHGEF17, DCLK1, AP2A2, IST1, KANK2, RAB14, REXO2, DAGLB, METAP2, MAN2B1, UGDH, UNC45A, COLGALT1, STEAP3, PSMD10, SF3B3, RAB10, MID1, SEC23A, SVIL, LRCH3, CCT5, POFUT1, AIP, GPX1, TBL2, IGF2R, UMPS, GNG5, DDX5, SLK, IDE, HSPA9, NARS1, RPL22L1, SQSTM1, NME1, YKT6, SNX3, POLR2B, ELMO2, PLCD3, FUS, HSP90AB1, AKR1A1, STRAP, ARPC5, RECQL, PIN1, IFRD1, COL14A1, DDX50, PTPRF, GTF2I, ESD, PRSS23, THSD4, ERGIC1, NLE1, SLC16A3, MTREX, MAP4, FHOD1, TIGAR, MGAT1, UBA7, UAP1, GIPC1, TMSB4X, HNRNPK, FARSA, OSTM1, RPL26, ALDOC, ARL6IP5, CAP1, FGFR1, CD9, NAA10, PEF1, TWF2, CAST, GNE, ATIC, FLNA, IQGAP1, NCEH1, PYGB, DDRGK1, TMX3, HSPA5, PAPPA, CAVIN2, APEX1, ATP6V1E1, SRP19, GALK1, PSMA7, FAS, DAB2, PDIA5, COL5A1, LRRFIP2, GBP1, FKBP11, LMNB2, UGGT1, CTSA, MAPRE1, DHX9, RPS20, EIF3K, LAMA4, NPM1, RPL32, P3H2, SEC24D, TXNL1, RAPH1, ARMC8, PRPF6, TMED2, CACNA2D1, FAM234A, GPS1, RBBP7, FGL2, PPP2R5D, MTAP, ARHGAP35, KHDRBS1, GSTP1, ZFR, EIF4G3, ITGA1, ABHD14B, H1-4, CLIC4, NAA15, ALDOA, TXNRD1, GDF15, HEBP1, PDGFRA, PARK7, FDPS, RAP1A, TGFB2, RABGGTA, LTBP2, ASL, SNAP23, RTRAF, DDX27, YWHAZ, PAFAH1B1, BABAM2, PFDN6, DNM2, USP7, HSPA12A, GNB1, ITM2C, ATL3, DNAJB1, NDRG1, TGFBI, RRAS2, ALPL, RPL7A, CAPN5, ENAH, ACTR1A, LRRC59, SRI, RPS21, RPL28, ANTXR1, SAR1A, CD99L2, APP, PGM2, PSMC6, GNG12, TMED4, WDR82, RPS12, CD248, TMX1, CNOT12, INF2, ATP11C, BCLAF1, USP47, TBC1D13, TP53RK, TAGLN2, PNP, LAMB2, SCARB2, ACSL4, CUL1, MMP2, COL12A1, PPP2R5E, AK2, AGPAT1, DDX1, DYNC1LI1, SYNC, NPC1, PLCD1, FABP5, VDAC2, SWAP70, ATP2A2, MCAM, CD44, ACADM, GALE, FIS1, GPX4, NCSTN, HP1BP3, DFFA, CPQ, SH3GL1, GOLGB1, ANAPC1, DHX30, SSB, CARS1, CALD1, EXOC2, MPP7, PKM, SDF4, PSME1, NUTF2, USP39, ADI1, PPFIBP1, KPNA2, PRKDC, MXRA8, WDR48, SNX9, SMAD3, GCLM, CBX3, AP2A1, RPN2, SRPK1, FEN1, GNB4, HOOK3, ADH5, PAWR, EPN1, PABPN1, SPAST, SERPINE2, MPRIP, PGM1, CS, CFL2, PDE5A, LOXL2, PURA, PHB1, G6PD, GAPDH, DDX6, RPS23, CSRP1, RCC1, SEPTIN10, PICALM, USP10, NMT1, CDV3, LMAN2, TFPI, PSMB1, CSNK2A2, TUBB2A, TRIM25, SRRM2, CFAP20, DYNLT1, CNN3, SEPTIN11, EPRS1, VAMP5, SEC63

Column: Table_1.XLSX-2_Proteins_identified_only_in-Gene_names
Genes (27): GPX1, ACOT9, HK2, FKBP2, SEC63, MGST1, CLPX, NDUFS1, ECH1, FMO3, PC, SLC27A1, SUCLG1, PDLIM2, MINPP1, PELO, MXRA7, DPM3, DHRS7B, PTGES, SUSD2, POFUT1, STT3A, ERLEC1, TNS3, AGPAT1, ATP5F1C

Column: Table_1.XLSX-3_Proteins_identified_only_in-Gene_names
Genes (136): ITM2C, CBFB, SHOC2, TAB1, GLUL, NUMBL, NUMB, SSH2, TRO, CPNE8, LAPTM4A, SDC4, ITGA4, PBDC1, TP53RK, LDLR, DAGLB, GREM1, MITD1, PSMG1, TNFRSF10D, PRG4, SLC7A1, WDR82, JAG1, SESTD1, NLE1, LUC7L3, TNFRSF12A, ABCA3, WDR48, LRRC8A, WBP2, ROBO1, LSM1, PPP3R1, DIPK2A, RBBP7, MFAP4, MVB12B, IGF2BP1, PLXNB1, SNX12, FLT1, CD55, RGS19, BMPR1A, CHMP2A, TTC7B, APLP2, DES, GDF6, SPAST, LOXL3, DCHS1, UEVLD, AP1G1, NAMPT, TSPAN10, VPS4A, FNBP1, UBTD1, SLC5A3, CHORDC1, TAOK3, ATP8B2, DNAJC8, SGCE, SLC17A5, EPB41L3, NTN1, FYN, CAVIN2, EIF4B, GPRC5A, KIDINS220, METAP2, S100A9, OSMR, CHMP2B, CAB39, TMEM200A, EPHB2, PXK, GNPNAT1, INPP5A, GYPC, BCAS2, COLEC12, USP8, CLDND1, YTHDC1, SEMA3D, FBXL18, MPP7, ARHGAP10, PTPRF, C1orf50, VPS36, BAIAP2, TSPAN9, IFNGR1, AGO2, BAG5, CIAO2B, LRP10, PRSS35, SERINC3, CD46, PLAU, CFL2, SDSL, SLC29A1, PKN2, STX10, FRYL, TIPRL, BMPR2, RPL22L1, NDFIP1, IFRD1, NTN4, RCC2, P3H2, RAB27B, EFNB2, MINK1, CC2D1B, CAPN5, ACKR3, ZDHHC5, SRPK1, SHC1, USP39, LPAR1, MVB12A

Column: Table_1.XLSX-4_aEV_differential_expressed-Gene_names
Genes (152): CHCHD3, FKBP9, DTYMK, CLPX, STOML2, GPX1, GALNT1, PTGES, HADHB, ACOT9, IGF2BP2, ALDH3A2, P4HA1, ATP2A2, MYH11, SCCPDH, COMT, POFUT1, RPN1, FKBP10, SUCLG1, CYP1B1, HK1, MXRA7, SYNPO2, PC, TMEM43, MESD, ERLEC1, LONP1, DHRS7, TMED9, ATP5F1A, DPM3, ASAH1, CES1, AGPS, VDAC2, GSN, SUN2, HSD17B10, ALDH1L2, PSAP, VDAC3, NDUFS1, ECH1, MGST1, TPM1, ERLIN2, SFXN3, SDHA, ENTPD1, TNS3, HADHA, CAT, SEC61G, SFXN1, DDOST, APOL2, LEMD2, TGM2, PRKRA, TRPV2, STT3A, BCAP31, MYDGF, FKBP2, PHB1, NPC2, STIM1, IDH3A, APMAP, SLC27A1, HK2, EMD, RCN1, SCP2, CRYAB, TIMM44, MBNL1, RCN3, IKBIP, SLC25A3, NEK7, CTSD, PRDX3, DIABLO, ERO1A, TP53I11, ACAA1, IMMT, PELO, DLST, GSTK1, P4HB, HSPB1, SEC62, PPIB, FKBP11, MOGS, TXNDC5, SUSD2, CPT1A, DHRS7B, PRAF2, HSD17B4, PDLIM2, FAF2, HSD17B12, PGRMC2, FHOD1, SRPRB, CYB5R1, SEC63, CALD1, PTX3, EPHX1, CKAP4, ERLIN1, VKORC1, FLNA, TMEM109, PRKCSH, TUBB2B, MPI, ATP5PO, CTSB, GPX8, CTSZ, DPP7, DAD1, SUMF2, ATP5F1B, ANO10, AGPAT1, ITPR3, SSR4, ASPH, SEC61B, SPCS2, ECHS1, ATP5F1C, FMO3, VDAC1, CANX, TMX1, PLBD2, CYB5R3, MANF, RPN2, FNDC3B, ERP29

Column: Table_1.XLSX-5_fEV_differential_expressed-Gene_names
Genes (245): TNFRSF10B, MITD1, TMEM200A, BMPR1A, SERINC3, CEMIP, COL3A1, EFNB2, USP8, MXRA5, SLC1A5, LAPTM4A, SLC12A2, SDCBP, PLCD3, NAMPT, COL8A1, SLC39A6, DNAJC8, DRG1, ADAMTSL1, TGFB1, DDAH1, MPP7, ITM2B, FBN2, S100A4, CHMP2B, VAMP7, NCBP1, TSPAN6, SLC44A2, BROX, CSPG4, MPZL1, CLU, SEMA3C, EWSR1, LRRC17, COL6A3, EMILIN2, STX4, FMNL2, SULF1, ITGA6, HAPLN1, CPZ, ADAM10, ASPN, FLRT2, HMGA2, GDF6, CD9, SLC38A2, HEG1, DHX15, COL11A1, LMBRD1, CLDN11, SDC2, CHMP5, SNAP29, HINT1, PTK7, SLC16A1, SRSF1, SLIT3, SEMA3A, PSEN1, PAPPA, DCHS1, LAMB2, ITM2C, LGALS3BP, SLC7A1, TSG101, ADAMTS1, LOXL2, CC2D1B, HMGA1, THSD4, USP7, SULF2, SHOC2, LAMP2, AEBP1, MRGPRF, CD99L2, EPB41L3, COL5A2, NID1, MXRA8, ANGPTL4, TSPAN4, SLIT2, IFNGR1, SLC29A1, SDC4, CD81, LAMA5, LOXL1, ZDHHC5, LRSAM1, CPXM2, EEF1B2, LUC7L3, TGFBR1, LAMA2, NTN4, SLC1A4, COL1A1, LIN7C, EPHB2, TTYH3, LRP10, PXDN, ANXA3, PCDHGC3, MFAP4, VASN, GJA1, FGFR1, DAG1, PDGFRA, PTPRF, SGCE, DDX21, PDCD6, COL6A2, CAPG, MVB12A, PACSIN3, CTNNA1, STEAP3, AGRN, GDF15, AHNAK2, VPS28, KIRREL1, FN1, SEMA3B, TSPAN9, SLC16A7, SLC3A2, LPAR1, CD82, FYCO1, APLP2, LAMB1, THBS3, USP39, LTBP1, EGFR, DLG1, H1-3, LAMC1, TMEM59, GREM1, H3-7, VPS37B, SRPX, LTBP2, APEX1, SNAP23, FBLN2, EHD3, TSPAN10, IST1, SLC39A10, PDCD10, RCC2, SUB1, VPS37C, PTGFRN, COL12A1, BCAS2, SFRP1, SSC5D, GLIPR2, VPS4A, ITGA4, COL18A1, WDFY1, PTPRA, CD2AP, DSG2, JAK1, CFL2, PRELP, CIRBP, PDCD6IP, CHMP2A, CAPN5, ANGPTL2, NID2, BCAT1, BMP1, LDLR, AXL, PPP2R5E, QSOX1, EPHA2, CLDND1, FAT1, IGSF8, PRSS12, MMP14, ITGA3, PLXNB1, RAPH1, MAMDC2, SNRPD3, PPIL3, MME, NTN1, GPRC5A, CCDC80, SLC39A14, LAMA4, TGFBR2, CD55, ALYREF, GPC6, RPL22L1, TP53RK, HSPG2, PARP1, LOX, GDF5, KRT18, IL6ST, DIP2B, HSPA2, CDH2, COL6A1, CHI3L1, ADAM17, FKBP3, NAA50, PLAU, MVB12B, ICAM1, FNBP1, TSPAN14, EVA1B
